Paper: PMC7567936
Gene lists read by software from the paper's tables and supplementary files (Rummagene). Names were converted to human gene symbols, whatever the organism studied; row order is not kept.

Column: mmc1.docx-0-Gene
Caption: Multimedia component 1
Genes (17): CCL2, CCR7, CD163, CD80, FABP4, GAPDH, IL10, IL6, MMP1, MMP2, MMP9, MRC1, STAT1, STAT2, TIMP1, TIMP3, VEGFA
